Paper: PMC8478223 (part 2 of 2)
Source: Rummagene, which extracts columns of genes from supplementary tables. Genes are given as human symbols even where the study used another organism, and not in the table's order.

Column: pcbi.1009411.s014.xlsx-S2_Table-S2_Table_Epitopes_predicted_from_cell_lines_studied_in_Smart_et_al_2018_1
Caption: This produced 830 (CA46), 461 (HL-60), and 2072 (THP-1) candidate neoepitopes (Fig 2C and **S2 Table**)  Epitopes predicted from cell lines studied in Smart et al, 2018 [16].(XLSX)  Click here for additional data file
Genes (1736): AAAS, AACS, AARS1, AARSD1, AASDH, ABCA7, ABCF1, ABHD14A, ABHD18, ABHD5, ABT1, ACAD10, ACADM, ACAP1, ACAP3, ACBD3, ACCS, ACO2, ACTG1, ACTR1B, ACY1, ACY3, ACYP1, ADAM10, ADAMTS2, ADAMTSL4, ADCY3, ADCY7, ADGRA2, ADGRE5, ADGRG5, ADGRL2, ADGRL3, ADK, ADRM1, ADSL, AEBP2, AFF3, AFG3L2, AGAP2, AGPS, AHCYL1, AIG1, AKAP11, AKAP8L, AKT1, ALDH5A1, ALDOA, ALG11, ALG3, ALG5, ALG6, ALG8, ALKBH3, ALKBH6, ALPK3, ALYREF, AMD1, AMN, ANAPC16, ANAPC4, ANKDD1A, ANKMY1, ANKRD11, ANKRD13A, ANKRD13C, ANKRD13D, ANKRD27, ANKRD36, ANKRD52, ANKZF1, ANP32B, ANPEP, ANXA11, ANXA5, AP2A1, AP2M1, AP3D1, AP3S1, AP4B1, AP5M1, AP5Z1, APAF1, APEH, API5, APIP, APLP2, APOC2, APOO, APPL2, ARAF, ARAP1, ARF1, ARFGEF1, ARHGAP1, ARHGAP15, ARHGAP27, ARHGAP30, ARHGAP4, ARHGAP45, ARHGEF1, ARHGEF10L, ARHGEF11, ARHGEF12, ARHGEF2, ARHGEF25, ARID1B, ARL14EP, ARL2BP, ARL5B, ARL6IP4, ARL6IP6, ARL8A, ARNT, ARPC2, ARRB2, ARRDC1, ARSA, ARSG, ASCC1, ASGR2, ASNS, ASXL1, ATAD3A, ATF4, ATG4C, ATG7, ATL2, ATM, ATP11A, ATP13A3, ATP1B3, ATP2B3, ATP2C1, ATP5F1A, ATP5MC2, ATP5MJ, ATP6V0B, ATP8B4, ATRX, ATXN2L, AUP1, AVL9, AZU1, B2M, BACC1, BAG6, BAK1, BANP, BBC3, BCKDK, BCL2L11, BCL2L13, BCR, BIK, BIN1, BIN2, BLTP2, BLZF1, BMP7, BNIP2, BORA, BRD2, BRD7, BRD8, BRF1, BRICD5, BRIP1, BROX, BST2, BTBD2, BTF3L4, BTN3A1, BUB1B, BUD23, BZW2, C11orf58, C12orf75, C1D, C1orf162, C1orf35, C1orf50, C1orf54, C20orf96, C9orf85, CALR, CAMK1, CAMK2D, CAMK2G, CAMLG, CAMTA1, CANX, CAP1, CAPG, CAPN15, CARD9, CARF, CATSPER2, CBFB, CBR4, CBY1, CC2D1B, CCDC122, CCDC125, CCDC127, CCDC138, CCDC15, CCDC150, CCDC88A, CCDC88B, CCDC91, CCNF, CCNI, CCNL1, CCNY, CCT3, CCT4, CCT5, CCT7, CCT8, CD19, CD1D, CD302, CD33, CD37, CD46, CD47, CD70, CD72, CDC20, CDC45, CDCA2, CDK1, CDK14, CDK7, CDYL, CEBPZOS, CENPE, CENPK, CENPQ, CENPS, CENPX, CEP104, CEP135, CEP164, CEP192, CEP250, CEP295, CEP350, CEP43, CEP44, CERK, CERS6, CES1, CFAP36, CFAP44, CHAF1A, CHCHD2, CHCHD3, CHD1L, CHD2, CHD4, CHI3L1, CHKA, CHPF2, CHSY1, CHTF8, CIB1, CIC, CIDEB, CIITA, CIZ1, CKS2, CLASP1, CLASRP, CLCN7, CLEC11A, CLEC2D, CLHC1, CLIC1, CLN6, CLPP, CLTA, CLTCL1, CMC2, CMSS1, CMTM7, CNOT1, CNOT11, CNPY2, CNPY3, CNTRL, COASY, COG3, COIL, COL18A1, COL9A2, COL9A3, COMMD4, COMMD7, COMMD9, COMT, COMTD1, COP1, COPB1, COPB2, COPE, COPS5, COPS6, COQ4, COQ6, CORO1A, CORO1B, COX5A, COX6B1, COX6C, CPAP, CRACD, CRBN, CREBBP, CRELD1, CRIP1, CRLS1, CROCC, CRTC2, CRYL1, CSF2RB, CSF3R, CSGALNACT2, CSNK2A2, CSPP1, CTCF, CTDNEP1, CTDP1, CTDSP2, CTNNB1, CTSC, CTSG, CTSL, CTSZ, CUL1, CUL7, CUL9, CWF19L2, CXXC1, CYBA, CYBC1, CZIB, D2HGDH, DAGLA, DARS1, DAZAP1, DBF4B, DCAF17, DCAF7, DCPS, DCXR, DDHD1, DDIT3, DDT, DDX1, DDX39A, DDX3X, DDX3Y, DDX59, DDX6, DENND4B, DENND6B, DERL1, DGKA, DGKD, DGKZ, DHODH, DHPS, DHRS9, DHTKD1, DHX30, DLGAP5, DMXL1, DMXL2, DNAAF10, DNAAF5, DNAH1, DNAJB12, DNAJC10, DNAJC8, DNM1, DNMT1, DOCK2, DOCK8, DOK2, DOK3, DOP1A, DOT1L, DPH2, DPM1, DPP7, DPY30, DRC10, DROSHA, DSCC1, DSN1, DTYMK, DUSP2, DUT, DYNLL2, DYNLT1, DZIP1, E2F4, E4F1, EAPP, EBNA1BP2, ECHS1, ECI1, EDEM2, EEF1A1, EEF1AKMT1, EEF1G, EEF2, EEIG1, EFHD2, EGFL7, EHBP1L1, EIF2AK4, EIF2S2, EIF2S3, EIF3A, EIF3CL, EIF3D, EIF3E, EIF3H, EIF3I, EIF4A1, EIF4EBP1, EIF4G1, EIF4G3, EIF4H, ELANE, ELAPOR1, ELAVL1, ELOB, ELOVL5, ELP2, ELP4, EMC2, EMC3, EMC9, EMSY, ENAH, ENKD1, ENO1, ENOSF1, ENOX2, ENSA, ENTREP3, EPB41L2, EPS15, EPS15L1, ERAL1, ERCC1, ERF, ERGIC3, ERI1, ERI3, ERLIN1, ERLIN2, ERMAP, ERMARD, ERMP1, ERN1, ESS2, ESYT1, ETHE1, EVI5L, EWSR1, EXD3, EXO1, EXOC7, EXOSC1, EXOSC10, EXOSC7, EXOSC8, EZH2, FAAH, FAAH2, FAAP20, FADS3, FAF2, FAH, FAM120A, FAM167A, FAM193B, FAM228B, FANCA, FANCE, FANCG, FANCI, FANCL, FARSB, FBXL3, FBXW5, FCGR1A, FCGR2A, FCGRT, FCHSD1, FCHSD2, FDFT1, FDPS, FERMT3, FERRY3, FES, FGFRL1, FGGY, FGR, FIP1L1, FIS1, FKBP1A, FKBP2, FKBP8, FLAD1, FLOT2, FMR1, FNBP1, FNTA, FOXRED2, FPGS, FRA10AC1, FTL, FTSJ1, FTSJ3, FUBP1, FUBP3, FUNDC1, FUZ, FXYD5, G3BP2, GAA, GAB3, GAK, GAL, GALT, GAMT, GANC, GAPDH, GAR1, GART, GAS6, GATAD2B, GBA2, GBF1, GCFC2, GCN1, GCSAM, GCSH, GEN1, GET1, GFM1, GFUS, GGA1, GGCX, GGT7, GIGYF1, GIPR, GK5, GLMP, GLRX3, GLYR1, GMEB2, GMFG, GMPPB, GMPR2, GMPS, GNAI2, GNB1, GNG5, GNG7, GNL3, GNPTG, GOLGA8A, GOLGA8H, GOLGA8N, GOLGA8O, GOLGA8Q, GOLPH3L, GOSR1, GPAT4, GPATCH2, GPATCH8, GPCPD1, GPHRA, GPHRB, GPI, GPR108, GPR160, GPR180, GRAMD4, GRIPAP1, GRK2, GRSF1, GSK3A, GSS, GSTM4, GSTP1, GSTZ1, GTF2A2, GTF2F1, GTPBP10, GTPBP4, GUSB, H2AZ2, H3-3A, HACL2, HADHB, HAGHL, HAX1, HCFC1, HCLS1, HDAC1, HDAC10, HDAC9, HDGF, HDHD5, HDLBP, HECTD1, HERPUD2, HGS, HINT1, HIP1R, HIPK3, HIRA, HLA-B, HM13, HMBOX1, HMG20B, HMGB2, HMGCR, HMGN2, HMGN3, HMGXB3, HMMR, HNRNPA2B1, HNRNPD, HNRNPK, HNRNPL, HNRNPM, HNRNPU, HNRNPUL1, HOOK2, HPS4, HSP90AA1, HSP90B1, HSPA4, HSPA9, HSPD1, IARS1, ICAM3, IDH3B, IFI27L1, IFI27L2, IFI30, IFNAR2, IFRD2, IFT172, IFT25, IFT80, IGF2BP2, IGF2BP3, IGFLR1, IK, IKBIP, IL12RB2, IL17RA, IL4R, ILF2, ILF3, IMMP2L, IMPACT, IMPDH1, IMPDH2, INCENP, INO80, INPP5B, INPP5E, INPPL1, INTS1, INTS13, INTS3, INTS8, IP6K2, IPO13, IQCB1, IQGAP3, IQSEC2, IRAG2, IRAK3, IREB2, IRF5, ISCU, ISG20, ISOC2, IST1, ITGAL, IVD, IWS1, IZUMO4, JCHAIN, JMJD7, JMJD8, JSRP1, KAT2A, KAT8, KATNB1, KCNN4, KCTD3, KDM1B, KDM2B, KDM3B, KDM4C, KDM5C, KHDRBS1, KIAA0232, KIAA0319L, KIAA0930, KIF18B, KIF22, KIF23, KIF2C, KIFC2, KIFC3, KIN, KLC1, KLHDC2, KLHL12, KLHL6, KMT5A, KNTC1, KRTCAP2, KTN1, KYAT1, KYAT3, LAMTOR1, LAMTOR4, LAPTM5, LARP1, LARP4, LARS1, LAT2, LBHD1, LBR, LCP1, LDLR, LGALS1, LGALS12, LILRB4, LIME1, LMO2, LONP1, LOXHD1, LPXN, LRCH4, LRIG1, LRP11, LRP3, LRP8, LRPPRC, LRR1, LRRC23, LRRC41, LRRCC1, LRRFIP1, LSM14A, LSM14B, LSM2, LSM8, LTAP1, LTBR, LUC7L, LY86, LYPLA1, LYRM1, LYST, MACROH2A1, MAD1L1, MAN1A1, MAN2A2, MAN2B1, MAP2K1, MAP2K5, MAP2K7, MAP4, MAP4K2, MAP4K4, MAP7D1, MAPK8IP3, MAPKAPK5, MARCHF9, MARF1, MASTL, MAT2A, MATK, MBTD1, MCM4, MCM6, MCM9, MCPH1, MCRIP2, MDK, MDM2, MED1, MED13, MED14, MED20, MED25, MED30, MEF2D, MEGF8, MEIOB, MELK, METTL14, METTL17, METTL22, METTL25, METTL3, METTL5, MFSD1, MFSD2A, MGA, MGMT, MGST2, MGST3, MICAL1, MIF4GD, MINDY1, MINDY3, MINK1, MIS18BP1, MKKS, MKS1, MLC1, MLH1, MLLT1, MMAB, MMACHC, MME, MND1, MNDA, MORC2, MPC1, MPO, MPV17, MRC2, MRGBP, MROH1, MROH6, MRPL11, MRPL14, MRPL15, MRPL18, MRPL2, MRPL20, MRPL23, MRPL24, MRPL33, MRPL37, MRPL39, MRPL43, MRPL46, MRPL55, MRPS10, MRPS15, MRPS17, MRPS25, MRPS27, MRPS33, MRPS34, MRPS5, MRPS7, MRRF, MRTO4, MS4A3, MS4A7, MSI2, MSTO1, MTA1, MTA3, MTDH, MTERF3, MTHFD2, MTIF2, MTMR1, MTMR14, MTOR, MTPAP, MTX2, MTX3, MYBL2, MYBPH, MYCBP2, MYDGF, MYLIP, MYO1F, MYO1G, MZT2B, NAA10, NAA16, NAA38, NADK, NAGA, NANS, NAP1L1, NAP1L4, NASP, NAT10, NAV3, NBEAL2, NBR1, NCAM2, NCAPG, NCKAP1L, NCOR1, NCOR2, NCSTN, NDOR1, NDUFA1, NDUFA13, NDUFA3, NDUFA5, NDUFAF2, NDUFB10, NDUFB6, NDUFB8, NDUFS2, NDUFS8, NDUFV1, NDUFV3, NEK1, NEK3, NELFB, NELFCD, NF1, NFAM1, NFATC2IP, NFATC3, NFE2L1, NFKB2, NFKBIE, NFX1, NFYA, NFYC, NIBAN3, NICN1, NIF3L1, NIPBL, NISCH, NLK, NME1, NME1-NME2, NME2, NME4, NOAZFP, NOC2L, NOD1, NOL10, NOLC1, NOMO1, NOP14, NOP16, NOP53, NOP58, NOXA1, NPAS1, NPDC1, NPL, NPLOC4, NR1H3, NRDC, NSL1, NSMAF, NSUN2, NT5C, NT5C2, NT5DC2, NTN3, NUBP1, NUBP2, NUCB2, NUDC, NUDT1, NUDT3, NUDT7, NUP133, NUP160, NUP188, NUP210, NUP42, NUP58, NUP88, NUP98, NUSAP1, ODF2, ODR4, OFD1, OIP5, ORC1, ORC3, ORC5, OSBPL1A, OSBPL5, OSER1, OSTC, OSTF1, OTUD3, OXA1L, OXSR1, P2RX1, P4HA2, P4HB, P4HTM, PABIR3, PABPC1, PABPC1L, PABPC4, PACC1, PACS2, PACSIN2, PAFAH1B2, PAICS, PALD1, PARK7, PARN, PARP10, PARP2, PARVG, PATL1, PBK, PBX3, PBXIP1, PCBD2, PCBP2, PCGF5, PCGF6, PCID2, PCK2, PCM1, PCNA, PCNP, PCNT, PCNX2, PCNX4, PCYT2, PDCD10, PDCD6, PDCD6IP, PDE7A, PDIA3, PDIA6, PDLIM7, PDS5A, PDXK, PEA15, PEX11B, PEX14, PEX6, PEX7, PFDN5, PFDN6, PFKL, PFN1, PGAP2, PHACTR3, PHC1, PHF21A, PHF5A, PHGDH, PHKA2, PHKG2, PHYHD1, PI4K2B, PI4KB, PIAS4, PIEZO1, PIF1, PIGF, PIGN, PIGQ, PIGT, PIH1D1, PIK3AP1, PIK3C2B, PIK3C3, PIK3CD, PIKFYVE, PIM3, PIP4K2A, PIP4P1, PITHD1, PITPNB, PKD1, PKDCC, PKM, PKN1, PKN3, PKP4, PLAC8, PLB1, PLCB2, PLCG1, PLD4, PLEKHG2, PLGRKT, PLOD3, PNO1, PNPLA6, PNPLA7, POC1A, POC5, POGZ, POLD2, POLL, POLM, POLQ, POLR1A, POLR2A, POLR2D, POLR2F, POLR2J, POM121, POMGNT1, POMT1, POP5, PPCS, PPFIBP2, PPHLN1, PPIA, PPIB, PPIH, PPIL2, PPM1B, PPM1G, PPM1M, PPP1CB, PPP1R12C, PPP2R2A, PPP2R5C, PPP3CC, PPRC1, PPT1, PRC1, PRDX1, PRDX3, PRDX5, PRKAR2B, PRKCD, PRKCI, PRKCSH, PRMT1, PRMT3, PROSER1, PRP4K, PRPF18, PRPF3, PRPF6, PRPF8, PRR13, PRR14, PRR7, PRRC2C, PRRT4, PRTN3, PSIP1, PSMA3, PSMB1, PSMB4, PSMC3IP, PSMC5, PSMC6, PSMD2, PSMD4, PSME2, PSMG4, PSPH, PSRC1, PTAR1, PTBP3, PTGES3, PTK2B, PTMA, PTP4A2, PTPN22, PTPN23, PTPN6, PTPN7, PUM2, PVRIG, PWWP2B, PYGL, PYROXD2, QSER1, QSOX1, QSOX2, QTGAL, R3HDM1, R3HDM2, RAB13, RAB28, RAB5C, RABEPK, RABGAP1L, RAC2, RAD23A, RALGPS2, RANBP9, RANGAP1, RARS2, RASAL3, RASSF4, RAVER1, RB1CC1, RBBP6, RBBP8, RBL1, RBM10, RBM22, RBM23, RBM33, RBM5, RBX1, RC3H2, RCC2, RECQL4, RECQL5, REL, RELCH, RER1, RET, REV1, REX1BD, RFC1, RFC2, RFC3, RFTN1, RFWD3, RFX5, RFX8, RFXANK, RGS13, RGS14, RHOA, RHOU, RIC8B, RIMS2, RIMS3, RING1, RINT1, RIPOR1, RLF, RMND5B, RNASEH2B, RNASET2, RNF111, RNF144B, RNF167, RNF175, RNF181, RNF224, RNF31, RNF5, RNH1, RNPEPL1, ROCK1, RPA2, RPAP3, RPIA, RPL10A, RPL11, RPL12, RPL13A, RPL14, RPL15, RPL17, RPL17-C18orf32, RPL18A, RPL19, RPL23, RPL24, RPL26, RPL28, RPL3, RPL31, RPL34, RPL36, RPL36A, RPL37, RPL5, RPL9, RPLP0, RPLP1, RPLP2, RPRD1A, RPS10, RPS10-NUDT3, RPS11, RPS12, RPS13, RPS14, RPS15A, RPS16, RPS21, RPS24, RPS27, RPS27A, RPS29, RPS3, RPS3A, RPS5, RPS6, RPS6KA1, RPS6KA4, RPS7, RPS8, RPS9, RPSA, RRBP1, RRM2, RSRC2, RTKN2, RUBCNL, RUFY1, RUMY4, RUSF1, RWDD3, RXFP1, SAFB, SAP30, SARS2, SASH3, SATB1, SATB2, SBDS, SBF1, SCAF1, SCAMP3, SCAP, SCCPDH, SCMH1, SCRIB, SCYL1, SDHAF2, SDHB, SDHC, SEC11A, SEC24A, SEC63, SECISBP2, SEL1L, SEL1L3, SELENOH, SELENOI, SENP6, SEPHS1, SEPTIN7, SERINC1, SERPINB10, SERTAD1, SET, SETD2, SETD6, SETD7, SETMAR, SEZ6L2, SF1, SF3A3, SF3B1, SF3B6, SFI1, SFT2D1, SFT2D2, SFXN1, SFXN4, SGPP1, SGSM3, SH2B1, SH3BP1, SH3BP2, SH3KBP1, SH3YL1, SHARPIN, SHC1, SHCBP1, SHKBP1, SHOC2, SIN3A, SIRPA, SKIC2, SKIC8, SLC12A9, SLC17A5, SLC22A15, SLC23A1, SLC25A1, SLC25A12, SLC25A15, SLC25A26, SLC25A27, SLC25A33, SLC25A40, SLC25A6, SLC29A1, SLC29A2, SLC2A5, SLC33A2, SLC35B3, SLC38A10, SLC38A5, SLC39A13, SLC39A3, SLC39A9, SLC3A2, SLC43A1, SLC44A2, SLC4A2, SLC66A2, SLC75A1, SLC7A5, SLC9B2, SLC9D1, SLCO4A1, SLTM, SLX9, SMAP2, SMARCA2, SMARCC1, SMARCD2, SMC2, SMC3, SMC4, SMC5, SMC6, SMDT1, SMG1, SMG5, SMG7, SNRNP200, SNRNP40, SNRNP70, SNRPD1, SNRPD3, SNRPE, SNRPG, SNRPN, SNW1, SNX1, SNX17, SNX5, SOBP, SPAG1, SPCS1, SPEN, SPG21, SPI1, SPIB, SPNS3, SPOUT1, SPPL3, SPRED2, SPRING1, SPTAN1, SRD5A3, SREBF2, SRM, SRP9, SRPRA, SRRT, SRSF1, SS18L2, SSBP2, SSR3, SSRP1, ST14, ST3GAL1, ST3GAL3, ST3GAL4, ST3GAL6, STAC3, STAMBPL1, STAR, STARD3NL, STIL, STIP1, STK11IP, STK26, STMN1, STOML2, STRBP, STRIP1, STX10, STX2, STXBP2, STYX, SUPT5H, SURF1, SURF2, SUSD1, SYCP2L, SYNCRIP, SYTL1, SYVN1, SZT2, TAB3, TACC3, TADA3, TAF2, TAF4B, TAF6, TAGLN2, TALDO1, TARBP1, TARS2, TAS1R3, TASOR, TBC1D13, TBC1D14, TBC1D20, TBC1D22A, TBC1D9B, TBCD, TBL1XR1, TCEA1, TCERG1, TCF3, TCFL5, TCIRG1, TCOF1, TCP1, TCTN3, TEDC1, TELO2, TENT2, TENT4A, TEP1, TESC, TFB2M, TFCP2, TFDP1, TFEC, TFPT, TGIF2-RAB5IF, THOC2, THOC6, THSD7A, THUMPD3, THYN1, TIMELESS, TIMM21, TIMMDC1, TIMP1, TLE4, TLK2, TLN1, TM9SF2, TMC6, TMC8, TMEM129, TMEM131L, TMEM141, TMEM145, TMEM14B, TMEM150B, TMEM161B, TMEM167B, TMEM175, TMEM183A, TMEM209, TMEM218, TMEM230, TMEM243, TMEM245, TMEM38A, TMEM38B, TMEM59, TMEM63A, TMEM94, TNFRSF18, TNRC18, TNRC6A, TOMM40L, TOP1, TOP2A, TOP2B, TOP6BL, TOR1AIP1, TPD52L2, TPRA1, TPRKB, TPT1, TPX2, TRA2A, TRABD, TRAF3, TRAF4, TRAF7, TRANK1, TRAPPC6A, TREM2, TRIM21, TRIM28, TRIM44, TRIM65, TRIP6, TRMT13, TRMT61B, TROAP, TRPC4AP, TRPM7, TSC22D4, TSLIG1, TTC4, TTLL3, TUBGCP3, TWF2, TXNDC11, TXNDC12, TYK2, TYROBP, TYSND1, U2AF1, UAP1, UBA1, UBA2, UBA3, UBA52, UBA7, UBAP2, UBAP2L, UBE2C, UBE2J1, UBE2J2, UBE2O, UBE2R2, UBE3A, UBR5, UCHL1, UCHL5, UGGT1, UNC13D, UNK, UNKL, UPF3A, UQCRC1, UQCRH, UROS, USP10, USP16, USP19, USP20, USP39, USP48, USP53, USP7, UTP25, UTS2, UXS1, VAMP8, VDAC1, VIT, VNN2, VPS33B, VPS36, VPS37B, VRK1, VWA8, WAPL, WARS1, WDFY2, WDR11, WDR17, WDR24, WDR3, WDR33, WDR49, WDR5, WDR62, WDR74, WDSUB1, XPO1, XPO4, XPO6, XPO7, XPOT, XRCC2, XRCC6, XRN1, XRN2, YBX1, YIPF3, YJEFN3, YPEL3, YTHDF2, YY1AP1, ZBTB2, ZBTB24, ZBTB40, ZC3H18, ZC3H7A, ZC3H7B, ZDHHC16, ZDHHC3, ZDHHC6, ZER1, ZFC3H1, ZFP69, ZGRF1, ZKSCAN5, ZMIZ2, ZMYND12, ZMYND19, ZMYND8, ZNF124, ZNF202, ZNF445, ZNF512B, ZNF655, ZNF680, ZNF681, ZNF684, ZNF7, ZNF700, ZNF736, ZNF738, ZNF800, ZNF814, ZNF85, ZNF862, ZNG1A, ZNG1B, ZNHIT6

Column: pcbi.1009411.s014.xlsx-S2_Table-Unnamed_8
Genes (1737): AAAS, AACS, AARS1, AARSD1, AASDH, ABCA7, ABCF1, ABHD14A, ABHD18, ABHD5, ABT1, ACAD10, ACADM, ACAP1, ACAP3, ACBD3, ACCS, ACO2, ACTG1, ACTR1B, ACY1, ACY3, ACYP1, ADAM10, ADAMTS2, ADAMTSL4, ADCY3, ADCY7, ADGRA2, ADGRE5, ADGRG5, ADGRL2, ADGRL3, ADK, ADRM1, ADSL, AEBP2, AFF3, AFG3L2, AGAP2, AGPS, AHCYL1, AIG1, AKAP11, AKAP8L, AKT1, ALDH5A1, ALDOA, ALG11, ALG3, ALG5, ALG6, ALG8, ALKBH3, ALKBH6, ALPK3, ALYREF, AMD1, AMN, ANAPC16, ANAPC4, ANKDD1A, ANKMY1, ANKRD11, ANKRD13A, ANKRD13C, ANKRD13D, ANKRD27, ANKRD36, ANKRD52, ANKZF1, ANP32B, ANPEP, ANXA11, ANXA5, AP2A1, AP2M1, AP3D1, AP3S1, AP4B1, AP5M1, AP5Z1, APAF1, APEH, API5, APIP, APLP2, APOC2, APOO, APPL2, ARAF, ARAP1, ARF1, ARFGEF1, ARHGAP1, ARHGAP15, ARHGAP27, ARHGAP30, ARHGAP4, ARHGAP45, ARHGEF1, ARHGEF10L, ARHGEF11, ARHGEF12, ARHGEF2, ARHGEF25, ARID1B, ARL14EP, ARL2BP, ARL5B, ARL6IP4, ARL6IP6, ARL8A, ARNT, ARPC2, ARRB2, ARRDC1, ARSA, ARSG, ASCC1, ASGR2, ASNS, ASXL1, ATAD3A, ATF4, ATG4C, ATG7, ATL2, ATM, ATP11A, ATP13A3, ATP1B3, ATP2B3, ATP2C1, ATP5F1A, ATP5MC2, ATP5MJ, ATP6V0B, ATP8B4, ATRX, ATXN2L, AUP1, AVL9, AZU1, B2M, BACC1, BAG6, BAK1, BANP, BBC3, BCKDK, BCL2L11, BCL2L13, BCR, BIK, BIN1, BIN2, BLTP2, BLZF1, BMP7, BNIP2, BORA, BRD2, BRD7, BRD8, BRF1, BRICD5, BRIP1, BROX, BST2, BTBD2, BTF3L4, BTN3A1, BUB1B, BUD23, BZW2, C11orf58, C12orf75, C1D, C1orf162, C1orf35, C1orf50, C1orf54, C20orf96, C9orf85, CALR, CAMK1, CAMK2D, CAMK2G, CAMLG, CAMTA1, CANX, CAP1, CAPG, CAPN15, CARD9, CARF, CATSPER2, CBFB, CBR4, CBY1, CC2D1B, CCDC122, CCDC125, CCDC127, CCDC138, CCDC15, CCDC150, CCDC88A, CCDC88B, CCDC91, CCNF, CCNI, CCNL1, CCNY, CCT3, CCT4, CCT5, CCT7, CCT8, CD19, CD1D, CD302, CD33, CD37, CD46, CD47, CD70, CD72, CDC20, CDC45, CDCA2, CDK1, CDK14, CDK7, CDYL, CEBPZOS, CENPE, CENPK, CENPQ, CENPS, CENPX, CEP104, CEP135, CEP164, CEP192, CEP250, CEP295, CEP350, CEP43, CEP44, CERK, CERS6, CES1, CFAP36, CFAP44, CHAF1A, CHCHD2, CHCHD3, CHD1L, CHD2, CHD4, CHI3L1, CHKA, CHPF2, CHSY1, CHTF8, CIB1, CIC, CIDEB, CIITA, CIZ1, CKS2, CLASP1, CLASRP, CLCN7, CLEC11A, CLEC2D, CLHC1, CLIC1, CLN6, CLPP, CLTA, CLTCL1, CMC2, CMSS1, CMTM7, CNOT1, CNOT11, CNPY2, CNPY3, CNTRL, COASY, COG3, COIL, COL18A1, COL9A2, COL9A3, COMMD4, COMMD7, COMMD9, COMT, COMTD1, COP1, COPB1, COPB2, COPE, COPS5, COPS6, COQ4, COQ6, CORO1A, CORO1B, COX5A, COX6B1, COX6C, CPAP, CRACD, CRBN, CREBBP, CRELD1, CRIP1, CRLS1, CROCC, CRTC2, CRYL1, CSF2RB, CSF3R, CSGALNACT2, CSNK2A2, CSPP1, CTCF, CTDNEP1, CTDP1, CTDSP2, CTNNB1, CTSC, CTSG, CTSL, CTSZ, CUL1, CUL7, CUL9, CWF19L2, CXXC1, CYBA, CYBC1, CZIB, D2HGDH, DAGLA, DARS1, DAZAP1, DBF4B, DCAF17, DCAF7, DCPS, DCXR, DDHD1, DDIT3, DDT, DDX1, DDX39A, DDX3X, DDX3Y, DDX59, DDX6, DENND4B, DENND6B, DERL1, DGKA, DGKD, DGKZ, DHODH, DHPS, DHRS9, DHTKD1, DHX30, DLGAP5, DMXL1, DMXL2, DNAAF10, DNAAF5, DNAH1, DNAJB12, DNAJC10, DNAJC8, DNM1, DNMT1, DOCK2, DOCK8, DOK2, DOK3, DOP1A, DOT1L, DPH2, DPM1, DPP7, DPY30, DRC10, DROSHA, DSCC1, DSN1, DTYMK, DUSP2, DUT, DYNLL2, DYNLT1, DZIP1, E2F4, E4F1, EAPP, EBNA1BP2, ECHS1, ECI1, EDEM2, EEF1A1, EEF1AKMT1, EEF1G, EEF2, EEIG1, EFHD2, EGFL7, EHBP1L1, EIF2AK4, EIF2S2, EIF2S3, EIF3A, EIF3CL, EIF3D, EIF3E, EIF3H, EIF3I, EIF4A1, EIF4EBP1, EIF4G1, EIF4G3, EIF4H, ELANE, ELAPOR1, ELAVL1, ELOB, ELOVL5, ELP2, ELP4, EMC2, EMC3, EMC9, EMSY, ENAH, ENKD1, ENO1, ENOSF1, ENOX2, ENSA, ENTREP3, EPB41L2, EPS15, EPS15L1, ERAL1, ERCC1, ERF, ERGIC3, ERI1, ERI3, ERLIN1, ERLIN2, ERMAP, ERMARD, ERMP1, ERN1, ESS2, ESYT1, ETHE1, EVI5L, EWSR1, EXD3, EXO1, EXOC7, EXOSC1, EXOSC10, EXOSC7, EXOSC8, EZH2, FAAH, FAAH2, FAAP20, FADS3, FAF2, FAH, FAM120A, FAM167A, FAM193B, FAM228B, FANCA, FANCE, FANCG, FANCI, FANCL, FARSB, FBXL3, FBXW5, FCGR1A, FCGR2A, FCGRT, FCHSD1, FCHSD2, FDFT1, FDPS, FERMT3, FERRY3, FES, FGFRL1, FGGY, FGR, FIP1L1, FIS1, FKBP1A, FKBP2, FKBP8, FLAD1, FLOT2, FMR1, FNBP1, FNTA, FOXRED2, FPGS, FRA10AC1, FTL, FTSJ1, FTSJ3, FUBP1, FUBP3, FUNDC1, FUZ, FXYD5, G3BP2, GAA, GAB3, GAK, GAL, GALT, GAMT, GANC, GAPDH, GAR1, GART, GAS6, GATAD2B, GBA2, GBF1, GCFC2, GCN1, GCSAM, GCSH, GEN1, GET1, GFM1, GFUS, GGA1, GGCX, GGT7, GIGYF1, GIPR, GK5, GLMP, GLRX3, GLYR1, GMEB2, GMFG, GMPPB, GMPR2, GMPS, GNAI2, GNB1, GNG5, GNG7, GNL3, GNPTG, GOLGA8A, GOLGA8H, GOLGA8N, GOLGA8O, GOLGA8Q, GOLPH3L, GOSR1, GPAT4, GPATCH2, GPATCH8, GPCPD1, GPHRA, GPHRB, GPI, GPR108, GPR160, GPR180, GRAMD4, GRIPAP1, GRK2, GRSF1, GSK3A, GSS, GSTM4, GSTP1, GSTZ1, GTF2A2, GTF2F1, GTPBP10, GTPBP4, GUSB, H2AZ2, H3-3A, HACL2, HADHB, HAGHL, HAX1, HCFC1, HCLS1, HDAC1, HDAC10, HDAC9, HDGF, HDHD5, HDLBP, HECTD1, HERPUD2, HGS, HINT1, HIP1R, HIPK3, HIRA, HLA-B, HM13, HMBOX1, HMG20B, HMGB2, HMGCR, HMGN2, HMGN3, HMGXB3, HMMR, HNRNPA2B1, HNRNPD, HNRNPK, HNRNPL, HNRNPM, HNRNPU, HNRNPUL1, HOOK2, HPS4, HSP90AA1, HSP90B1, HSPA4, HSPA9, HSPD1, IARS1, ICAM3, IDH3B, IFI27L1, IFI27L2, IFI30, IFNAR2, IFRD2, IFT172, IFT25, IFT80, IGF2BP2, IGF2BP3, IGFLR1, IK, IKBIP, IL12RB2, IL17RA, IL4R, ILF2, ILF3, IMMP2L, IMPACT, IMPDH1, IMPDH2, INCENP, INO80, INPP5B, INPP5E, INPPL1, INTS1, INTS13, INTS3, INTS8, IP6K2, IPO13, IQCB1, IQGAP3, IQSEC2, IRAG2, IRAK3, IREB2, IRF5, ISCU, ISG20, ISOC2, IST1, ITGAL, IVD, IWS1, IZUMO4, JCHAIN, JMJD7, JMJD8, JSRP1, KAT2A, KAT8, KATNB1, KCNN4, KCTD3, KDM1B, KDM2B, KDM3B, KDM4C, KDM5C, KHDRBS1, KIAA0232, KIAA0319L, KIAA0930, KIF18B, KIF22, KIF23, KIF2C, KIFC2, KIFC3, KIN, KLC1, KLHDC2, KLHL12, KLHL6, KMT5A, KNTC1, KRTCAP2, KTN1, KYAT1, KYAT3, LAMTOR1, LAMTOR4, LAPTM5, LARP1, LARP4, LARS1, LAT2, LBHD1, LBR, LCP1, LDLR, LGALS1, LGALS12, LILRB4, LIME1, LMO2, LONP1, LOXHD1, LPXN, LRCH4, LRIG1, LRP11, LRP3, LRP8, LRPPRC, LRR1, LRRC23, LRRC41, LRRCC1, LRRFIP1, LSM14A, LSM14B, LSM2, LSM8, LTAP1, LTBR, LUC7L, LY86, LYPLA1, LYRM1, LYST, MACROH2A1, MAD1L1, MAN1A1, MAN2A2, MAN2B1, MAP2K1, MAP2K5, MAP2K7, MAP4, MAP4K2, MAP4K4, MAP7D1, MAPK8IP3, MAPKAPK5, MARCHF9, MARF1, MASTL, MAT2A, MATK, MBTD1, MCM4, MCM6, MCM9, MCPH1, MCRIP2, MDK, MDM2, MED1, MED13, MED14, MED20, MED25, MED30, MEF2D, MEGF8, MEIOB, MELK, METTL14, METTL17, METTL22, METTL25, METTL3, METTL5, MFSD1, MFSD2A, MGA, MGMT, MGST2, MGST3, MICAL1, MIF4GD, MINDY1, MINDY3, MINK1, MIS18BP1, MKKS, MKS1, MLC1, MLH1, MLLT1, MMAB, MMACHC, MME, MND1, MNDA, MORC2, MPC1, MPO, MPV17, MRC2, MRGBP, MROH1, MROH6, MRPL11, MRPL14, MRPL15, MRPL18, MRPL2, MRPL20, MRPL23, MRPL24, MRPL33, MRPL37, MRPL39, MRPL43, MRPL46, MRPL55, MRPS10, MRPS15, MRPS17, MRPS25, MRPS27, MRPS33, MRPS34, MRPS5, MRPS7, MRRF, MRTO4, MS4A3, MS4A7, MSI2, MSTO1, MTA1, MTA3, MTDH, MTERF3, MTHFD2, MTIF2, MTMR1, MTMR14, MTOR, MTPAP, MTX2, MTX3, MYBL2, MYBPH, MYCBP2, MYDGF, MYLIP, MYO1F, MYO1G, MZT2B, NAA10, NAA16, NAA38, NADK, NAGA, NANS, NAP1L1, NAP1L4, NASP, NAT10, NAV3, NBEAL2, NBR1, NCAM2, NCAPG, NCKAP1L, NCOR1, NCOR2, NCSTN, NDOR1, NDUFA1, NDUFA13, NDUFA3, NDUFA5, NDUFAF2, NDUFB10, NDUFB6, NDUFB8, NDUFS2, NDUFS8, NDUFV1, NDUFV3, NEK1, NEK3, NELFB, NELFCD, NF1, NFAM1, NFATC2IP, NFATC3, NFE2L1, NFKB2, NFKBIE, NFX1, NFYA, NFYC, NIBAN3, NICN1, NIF3L1, NIPBL, NISCH, NLK, NME1, NME1-NME2, NME2, NME4, NOAZFP, NOC2L, NOD1, NOL10, NOLC1, NOMO1, NOP14, NOP16, NOP53, NOP58, NOXA1, NPAS1, NPDC1, NPL, NPLOC4, NR1H3, NRDC, NSL1, NSMAF, NSUN2, NT5C, NT5C2, NT5DC2, NTN3, NUBP1, NUBP2, NUCB2, NUDC, NUDT1, NUDT3, NUDT7, NUP133, NUP160, NUP188, NUP210, NUP42, NUP58, NUP88, NUP98, NUSAP1, ODF2, ODR4, OFD1, OIP5, ORC1, ORC3, ORC5, OSBPL1A, OSBPL5, OSER1, OSTC, OSTF1, OTUD3, OXA1L, OXSR1, P2RX1, P4HA2, P4HB, P4HTM, PABIR3, PABPC1, PABPC1L, PABPC4, PACC1, PACS2, PACSIN2, PAFAH1B2, PAICS, PALD1, PARK7, PARN, PARP10, PARP2, PARVG, PATL1, PBK, PBX3, PBXIP1, PCBD2, PCBP2, PCGF5, PCGF6, PCID2, PCK2, PCM1, PCNA, PCNP, PCNT, PCNX2, PCNX4, PCYT2, PDCD10, PDCD6, PDCD6IP, PDE7A, PDIA3, PDIA6, PDLIM7, PDS5A, PDXK, PEA15, PEX11B, PEX14, PEX6, PEX7, PFDN5, PFDN6, PFKL, PFN1, PGAP2, PHACTR3, PHC1, PHF21A, PHF5A, PHGDH, PHKA2, PHKG2, PHYHD1, PI4K2B, PI4KB, PIAS4, PIEZO1, PIF1, PIGF, PIGN, PIGQ, PIGT, PIH1D1, PIK3AP1, PIK3C2B, PIK3C3, PIK3CD, PIKFYVE, PIM3, PIP4K2A, PIP4P1, PITHD1, PITPNB, PKD1, PKDCC, PKM, PKN1, PKN3, PKP4, PLAC8, PLB1, PLCB2, PLCG1, PLD4, PLEKHG2, PLGRKT, PLOD3, PNO1, PNPLA6, PNPLA7, POC1A, POC5, POGZ, POLD2, POLL, POLM, POLQ, POLR1A, POLR2A, POLR2D, POLR2F, POLR2J, POM121, POMGNT1, POMT1, POP5, PPCS, PPFIBP2, PPHLN1, PPIA, PPIB, PPIH, PPIL2, PPM1B, PPM1G, PPM1M, PPP1CB, PPP1R12C, PPP2R2A, PPP2R5C, PPP3CC, PPRC1, PPT1, PRC1, PRDX1, PRDX3, PRDX5, PRKAR2B, PRKCD, PRKCI, PRKCSH, PRMT1, PRMT3, PROSER1, PRP4K, PRPF18, PRPF3, PRPF6, PRPF8, PRR13, PRR14, PRR7, PRRC2C, PRRT4, PRTN3, PSIP1, PSMA3, PSMB1, PSMB4, PSMC3IP, PSMC5, PSMC6, PSMD2, PSMD4, PSME2, PSMG4, PSPH, PSRC1, PTAR1, PTBP3, PTGES3, PTK2B, PTMA, PTP4A2, PTPN22, PTPN23, PTPN6, PTPN7, PUM2, PVRIG, PWWP2B, PYGL, PYROXD2, QSER1, QSOX1, QSOX2, QTGAL, R3HDM1, R3HDM2, RAB13, RAB28, RAB5C, RABEPK, RABGAP1L, RAC2, RAD23A, RALGPS2, RANBP9, RANGAP1, RARS2, RASAL3, RASSF4, RAVER1, RB1CC1, RBBP6, RBBP8, RBL1, RBM10, RBM22, RBM23, RBM33, RBM5, RBX1, RC3H2, RCC2, RECQL4, RECQL5, REL, RELCH, RER1, RET, REV1, REX1BD, RFC1, RFC2, RFC3, RFTN1, RFWD3, RFX5, RFX8, RFXANK, RGS13, RGS14, RHOA, RHOU, RIC8B, RIMS2, RIMS3, RING1, RINT1, RIPOR1, RLF, RMND5B, RNASEH2B, RNASET2, RNF111, RNF144B, RNF167, RNF175, RNF181, RNF224, RNF31, RNF5, RNH1, RNPEPL1, ROCK1, RPA2, RPAP3, RPIA, RPL10A, RPL11, RPL12, RPL13A, RPL14, RPL15, RPL17, RPL17-C18orf32, RPL18A, RPL19, RPL23, RPL24, RPL26, RPL28, RPL3, RPL31, RPL34, RPL36, RPL36A, RPL37, RPL5, RPL9, RPLP0, RPLP1, RPLP2, RPRD1A, RPS10, RPS10-NUDT3, RPS11, RPS12, RPS13, RPS14, RPS15A, RPS16, RPS21, RPS24, RPS27, RPS27A, RPS29, RPS3, RPS3A, RPS5, RPS6, RPS6KA1, RPS6KA4, RPS7, RPS8, RPS9, RPSA, RRBP1, RRM2, RSRC2, RTKN2, RUBCNL, RUFY1, RUMY4, RUSF1, RWDD3, RXFP1, SAFB, SAP30, SARS2, SASH3, SATB1, SATB2, SBDS, SBF1, SCAF1, SCAMP3, SCAP, SCCPDH, SCMH1, SCNM1, SCRIB, SCYL1, SDHAF2, SDHB, SDHC, SEC11A, SEC24A, SEC63, SECISBP2, SEL1L, SEL1L3, SELENOH, SELENOI, SENP6, SEPHS1, SEPTIN7, SERINC1, SERPINB10, SERTAD1, SET, SETD2, SETD6, SETD7, SETMAR, SEZ6L2, SF1, SF3A3, SF3B1, SF3B6, SFI1, SFT2D1, SFT2D2, SFXN1, SFXN4, SGPP1, SGSM3, SH2B1, SH3BP1, SH3BP2, SH3KBP1, SH3YL1, SHARPIN, SHC1, SHCBP1, SHKBP1, SHOC2, SIN3A, SIRPA, SKIC2, SKIC8, SLC12A9, SLC17A5, SLC22A15, SLC23A1, SLC25A1, SLC25A12, SLC25A15, SLC25A26, SLC25A27, SLC25A33, SLC25A40, SLC25A6, SLC29A1, SLC29A2, SLC2A5, SLC33A2, SLC35B3, SLC38A10, SLC38A5, SLC39A13, SLC39A3, SLC39A9, SLC3A2, SLC43A1, SLC44A2, SLC4A2, SLC66A2, SLC75A1, SLC7A5, SLC9B2, SLC9D1, SLCO4A1, SLTM, SLX9, SMAP2, SMARCA2, SMARCC1, SMARCD2, SMC2, SMC3, SMC4, SMC5, SMC6, SMDT1, SMG1, SMG5, SMG7, SNRNP200, SNRNP40, SNRNP70, SNRPD1, SNRPD3, SNRPE, SNRPG, SNRPN, SNW1, SNX1, SNX17, SNX5, SOBP, SPAG1, SPCS1, SPEN, SPG21, SPI1, SPIB, SPNS3, SPOUT1, SPPL3, SPRED2, SPRING1, SPTAN1, SRD5A3, SREBF2, SRM, SRP9, SRPRA, SRRT, SRSF1, SS18L2, SSBP2, SSR3, SSRP1, ST14, ST3GAL1, ST3GAL3, ST3GAL4, ST3GAL6, STAC3, STAMBPL1, STAR, STARD3NL, STIL, STIP1, STK11IP, STK26, STMN1, STOML2, STRBP, STRIP1, STX10, STX2, STXBP2, STYX, SUPT5H, SURF1, SURF2, SUSD1, SYCP2L, SYNCRIP, SYTL1, SYVN1, SZT2, TAB3, TACC3, TADA3, TAF2, TAF4B, TAF6, TAGLN2, TALDO1, TARBP1, TARS2, TAS1R3, TASOR, TBC1D13, TBC1D14, TBC1D20, TBC1D22A, TBC1D9B, TBCD, TBL1XR1, TCEA1, TCERG1, TCF3, TCFL5, TCIRG1, TCOF1, TCP1, TCTN3, TEDC1, TELO2, TENT2, TENT4A, TEP1, TESC, TFB2M, TFCP2, TFDP1, TFEC, TFPT, TGIF2-RAB5IF, THOC2, THOC6, THSD7A, THUMPD3, THYN1, TIMELESS, TIMM21, TIMMDC1, TIMP1, TLE4, TLK2, TLN1, TM9SF2, TMC6, TMC8, TMEM129, TMEM131L, TMEM141, TMEM145, TMEM14B, TMEM150B, TMEM161B, TMEM167B, TMEM175, TMEM183A, TMEM209, TMEM218, TMEM230, TMEM243, TMEM245, TMEM38A, TMEM38B, TMEM59, TMEM63A, TMEM94, TNFRSF18, TNRC18, TNRC6A, TOMM40L, TOP1, TOP2A, TOP2B, TOP6BL, TOR1AIP1, TPD52L2, TPRA1, TPRKB, TPT1, TPX2, TRA2A, TRABD, TRAF3, TRAF4, TRAF7, TRANK1, TRAPPC6A, TREM2, TRIM21, TRIM28, TRIM44, TRIM65, TRIP6, TRMT13, TRMT61B, TROAP, TRPC4AP, TRPM7, TSC22D4, TSLIG1, TTC4, TTLL3, TUBGCP3, TWF2, TXNDC11, TXNDC12, TYK2, TYROBP, TYSND1, U2AF1, UAP1, UBA1, UBA2, UBA3, UBA52, UBA7, UBAP2, UBAP2L, UBE2C, UBE2J1, UBE2J2, UBE2O, UBE2R2, UBE3A, UBR5, UCHL1, UCHL5, UGGT1, UNC13D, UNK, UNKL, UPF3A, UQCRC1, UQCRH, UROS, USP10, USP16, USP19, USP20, USP39, USP48, USP53, USP7, UTP25, UTS2, UXS1, VAMP8, VDAC1, VIT, VNN2, VPS33B, VPS36, VPS37B, VRK1, VWA8, WAPL, WARS1, WDFY2, WDR11, WDR17, WDR24, WDR3, WDR33, WDR49, WDR5, WDR62, WDR74, WDSUB1, XPO1, XPO4, XPO6, XPO7, XPOT, XRCC2, XRCC6, XRN1, XRN2, YBX1, YIPF3, YJEFN3, YPEL3, YTHDF2, YY1AP1, ZBTB2, ZBTB24, ZBTB40, ZC3H18, ZC3H7A, ZC3H7B, ZDHHC16, ZDHHC3, ZDHHC6, ZER1, ZFC3H1, ZFP69, ZGRF1, ZKSCAN5, ZMIZ2, ZMYND12, ZMYND19, ZMYND8, ZNF124, ZNF202, ZNF445, ZNF512B, ZNF655, ZNF680, ZNF681, ZNF684, ZNF7, ZNF700, ZNF736, ZNF738, ZNF800, ZNF814, ZNF85, ZNF862, ZNG1A, ZNG1B, ZNHIT6
